Paper: PMC10222855
Gene lists read by software from the paper's tables and supplementary files (Rummagene). Names were converted to human gene symbols, whatever the organism studied; row order is not kept.

Column: micromachines-14-00929.nxml--Unnamed_2
Genes (6): C2 TBXT DIO2 RLN2 PLEKHM1 F2

Column: micromachines-14-00929.nxml--Unnamed_6
Genes (6): ACKR2 TWF1 C3 DIO2 C6 TBXT

Column: micromachines-14-00929.nxml--Unnamed_7
Genes (6): CD80 TBXT TWF1 DIO3 C7 C4A

Column: micromachines-14-00929.nxml--Unnamed_8
Genes (6): SEMA4D C5 TBXT NDUFA2 PRB3 F2

Column: micromachines-14-00929.nxml--Unnamed_9
Genes (6): SEMA4D MAB21L3 F3 TBXT C6 CD80
